Paper: PMC6592594
Source: Rummagene, which extracts columns of genes from supplementary tables. Genes are given as human symbols even where the study used another organism, and not in the table's order.

Column: pone.0213420.s003.xlsx-string_MCL_clusters_tsv-protein_name
Caption: The complete list of genes in this network with their clustering is presented in **S3 Table**  Network analysis of transcripts downregulated in 8-Day embryos obtained with frozen-thawed spermatozoa.List of transcripts in each cluster obtained after STRING analysis; genes in each cluster are presented and colors for each cluster are given. Network is presented in Fig 4.(XLSX)  Click here for additional data file
Genes (98): RPS25, H2BC12, RPL15, UQCRC1, H2AC12, SUMO2, ALPI, RPL12, EIF4A1, RPS11, H2BC21, RPS16, HSPD1, YWHAE, ATP5F1A, MRPL15, RPL10, ATP6V0C, PCBP1, UQCRB, RPL22, MIF, RPL18, FAU, TKT, TUBA1C, H2AC16, PSMB3, CFL1, UQCRH, ACTG1, MDH2, UQCRFS1, RAN, HSPA8, RPL29, CYCS, TUBA1B, ATP5PF, TUBB, ACTB, TOMM7, RPSA, HSP90AA1, NACA, H4C6, MDH1, RPL9, COX7A2, RPS4X, SLC25A5, ACLY, RPL30, PFN1, COX6B1, LDHB, COX4I1, RPL17, ATP5PO, PRDX1, RPL11, FTL, SLC25A3, CTSZ, RBM3, CCT7, H2AC19, MIOX, VDAC1, RPL39, HSPE1, ENO1, AKR1A1, ATP5PD, H1-2, FTH1, SOD1, SRM, HMGCS1, ATP5F1B, RPS27A, CNBP, HNRNPK, UBA52, ATOX1, RPS5, H2AC7, ATP5MC1, CYC1, COX5B, RPS26, ATP5MC3, PA2G4, RPS8, H1-1, SEC61B, ATP5IF1, H2AZ1
